Paper: PMC12429126
Source: Rummagene, which extracts columns of genes from supplementary tables. Genes are given as human symbols even where the study used another organism, and not in the table's order.

Column: ijms-26-08648.nxml-Table_3-Genes
Genes (5): BAX, CDKN1A, GAPDH, MDM2, TP53INP1
